Gene lists read by software from the paper's tables and supplementary files (Rummagene). Names were converted to human gene symbols, whatever the organism studied; row order is not kept.

Genes (18): CDKN1A, NOTCH4, GALNT5, FKBP10, FBLIM1, CELA2B, COLGALT1, RCN3, TOM1, IL4R, COL1A1, CLIC4, SOD2, FAM184A, SERPINE1, THBS2, CLDN18, HS3ST3A1
Column: CTM2-14-e70088-s004.docx-1-Unnamed_1

Genes (63): IL12B, IL6, CCR3, CYSLTR2, CXCL8, SERPINA1, ATP11A, CCL2, MECP2, TIMP1, MT2A, FGF1, SFTPA1, HMOX1, PTX3, CMA1, ELMOD2, IL4, SPP1, PDGFA, MUC5B, TGFA, IL5, DPP9, IL1B, CXCL2, STN1, CSF3, HGF, DSP, MMP9, CCR2, PLAU, PDGFB, CCL4, FAM13A, SMAD7, FGF2, TGFB1, BMP7, GREM1, SFTPA2, FGF7, CCN2, RTEL1, EGF, CCL5, CALCA, TERT, CSF2, TNF, CCL11, EDN1, IL13, CCL3, SFTPC, PARN, SKIL, MMP2, NFE2L2, ELN, CEBPB, IGF1
Column: CTM2-14-e70088-s004.docx-2-WP_LUNG_FIBROSIS_GENE_SET_1

Genes (16): DXO, GOLGA8M, PPP1R10, GSTA1, MOSPD3, TREX2, COL1A1, SLPI, LYPD6, CLCA2, HSPA1A, AGR2, GNL3, AZGP1, CDH23, FOSB
Column: CTM2-14-e70088-s004.docx-3-TOP_20_MOST_REGULATED_GENES_1

Genes (13): BAG6, U2AF1, ENTREP3, GLRX5, PPP1R10, SSTR3, DBH, VASN, RXRB, CLIC1, SESN2, DDX39B, HLA-F
Column: CTM2-14-e70088-s004.docx-4-TOP_20_MOST_REGULATED_GENES_1

Genes (54): CCN2, CSF2, MUC5B, HMOX1, TGFA, TIMP1, ELMOD2, GREM1, MMP9, MMP2, IGF1, CCL2, ELN, CCL4, CCR3, SPP1, CCL5, SFTPA2, HGF, IL12B, PDGFB, CCR2, PARN, IL1B, TGFB1, TERT, EGF, BMP7, CXCL2, FAM13A, CSF3, SFTPC, IL4, CMA1, IL13, IL6, DSP, SERPINA1, CXCL8, EDN1, CYSLTR2, IL5, FGF7, SMAD7, PLAU, SFTPA1, TNF, CCL11, FGF1, PTX3, CCL3, MT2A, ATP11A, CEBPB
Column: CTM2-14-e70088-s004.docx-5-WP_LUNG_FIBROSIS_GENE_SET_1

Genes (54): CCN2, CEBPB, GREM1, SFTPC, PLAU, HGF, IGF1, FGF7, SERPINA1, EGF, CCL11, CXCL2, TIMP1, IL4, ELN, IL5, TNF, SPP1, IL13, ATP11A, CYSLTR2, MUC5B, ELMOD2, TERT, CCR3, CSF3, SMAD7, MMP2, PTX3, CCL4, PDGFA, SFTPA2, PDGFB, CCL5, CXCL8, IL6, MT2A, EDN1, HMOX1, CCL3, BMP7, IL1B, FGF1, IL12B, MMP9, CCR2, PARN, CMA1, CCL2, CSF2, SFTPA1, TGFB1, TGFA, FAM13A
Column: CTM2-14-e70088-s004.docx-6-WP_LUNG_FIBROSIS_GENE_SET_1

Genes (73): JCHAIN, DSC3, DUSP1, HSD17B14, LGALS9C, TFF3, AADACL2, WFDC2, CKMT1B, MUC2, RPS18, CD27, DEFA1, ERN2, SACK1B, IER3, GABRP, POU2AF1, GADD45B, BARX2, ZNF648, RPL22, BCL2L15, TPSD1, AQP5, BEST4, WNT5B, SOX21, SIX2, CDON, PSCA, HSFX2, CLCA2, MUC5AC, KCNA1, CD38, CLDN3, WNT10A, COL19A1, CYP3A5, BRD2, TRIM29, SLC39A7, RSRC1, DMRT3, TGFBR3L, AGPAT1, FOXA3, VSIG1, CLIC1, PAX9, CSNK2B, ALDH3B2, BRPF3, ATP12A, PTPRZ1, KMO, SLPI, JUN, PRH1, WSCD2, RGS6, LST1, ANKRD1, FAT2, OLR1, BPIFB1, HMGN2, CXCL3, ABCB4, ABTB3, SIX4, GJB4
Column: CTM2-14-e70088-s004.docx-7-Gene

Genes (29): LPL, CXCL6, CDC20B, S100A2, GARIN4, INHBA, HLA-DQB1, KRT6A, TFAP2A, TP53AIP1, HAPLN3, HS6ST1, KRT79, P2RY2, DDO, KRT15, COL17A1, LTK, PITX1, MME, HLA-A, EYA2, KRT5, MUC16, C4B, LOC124902436, CHST6, MUC4, CYP24A1
Column: CTM2-14-e70088-s004.docx-8-Gene; CTM2-14-e70088-s004.docx-8-Log2FoldChange_ODAD_vs_CTR

Paper: PMC11560857
